Paper: PMC11659529
Source: Rummagene, which extracts columns of genes from supplementary tables. Genes are given as human symbols even where the study used another organism, and not in the table's order.

Column: 41687_2024_826_MOESM1_ESM.docx-5-Unnamed_0; 41687_2024_826_MOESM2_ESM.docx-5-Unnamed_0; 41687_2024_826_MOESM3_ESM.docx-5-Unnamed_0; 41687_2024_826_MOESM5_ESM.docx-5-Unnamed_0; 41687_2024_826_MOESM9_ESM.docx-5-Unnamed_0; and 2 more
Genes (6): C2, C3, C4A, C5, C6, C7
